Paper: PMC11150773
Gene lists read by software from the paper's tables and supplementary files (Rummagene). Names were converted to human gene symbols, whatever the organism studied; row order is not kept.

Column: fendo-15-1402579.nxml-Table_2-Gene
Genes (6): WNT4 RSPO1 FOXL2 SOX3 SRY SOX9
